Gene lists read by software from the paper's tables and supplementary files (Rummagene). Names were converted to human gene symbols, whatever the organism studied; row order is not kept.

Genes (978): ABCB8, ABCD1, ABHD18, ABL2, ABT1, ACBD3, ACBD6, ACTB, ACTR3, ADA, ADAM10, ADAM15, ADAM22, ADAP1, ADCK1, ADGRG5, ADK, ADORA1, ADSS2, AFF3, AGAP3, AGBL2, AGO3, AHCTF1, AKAP11, ALOX5, AMPD3, AMZ2, ANGEL2, ANKFY1, ANKLE1, ANKRD11, ANKRD12, ANKRD13A, ANKRD13D, ANP32E, ANXA2R, AP1G1, AP5S1, APH1A, APOBEC3B, APOL2, APOL6, AQP7, ARF1, ARF4, ARFIP1, ARHGAP11B, ARHGAP22, ARHGAP30, ARHGAP45, ARHGDIB, ARID4B, ARID5A, ARMH4, ARNT, ARPC2, ARPC3, ARSB, ARV1, ASCC1, ASF1A, ASPHD2, ASXL1, ATAD2B, ATF4, ATF5, ATG3, ATIC, ATP11B, ATP13A1, ATP8B2, AZI2, B3GALNT2, BAG1, BARD1, BAZ1B, BBS10, BCAP31, BCL11A, BCL2L1, BCL7A, BCL9, BCR, BHLHE40, BIRC2, BLZF1, BNIP2, BOLA1, BOLA2, BPHL, BRCA2, BRCC3, BRI3BP, BRK1, BSDC1, BSG, BST2, BTAF1, BTBD7, BTG1, BUB1, BUD31, BZW2, C11orf24, C18orf21, C1GALT1, C21orf91, C8orf44-SGK3, CACYBP, CALCOCO2, CAMK1D, CAMKK2, CAMTA1, CAPN10, CAPN8, CARHSP1, CASP7, CASP8, CBFA2T3, CBLL1, CBX3, CBX4, CCDC134, CCDC71L, CCDC88C, CCL3, CCNG2, CCNI, CCNL1, CCNT2, CCSAP, CD164, CD1D, CD28, CD2AP, CD300C, CD38, CD55, CD68, CD70, CD74, CD79A, CD99L2, CDC20, CDC50A, CDC73, CDK13, CDK2, CDK20, CDKN1B, CDKN1C, CDKN2C, CDKN2D, CDR2L, CDS2, CEBPG, CEBPZ, CENPN, CEP170, CEP350, CEP76, CFAP298, CFAP61, CGAS, CHML, CHN2, CIITA, CIRBP, CKS1B, CLASP1, CLK1, CLMB, CLTC, CMPK2, CMTR1, CNOT4, CNP, CNPY3, CNST, COA4, COA6, COG1, COG8, COP1, COQ8B, COX20, CPQ, CPSF4, CPSF6, CRB1, CRCP, CREB5, CREBBP, CREBZF, CRIP1, CSNK1G3, CTBP2, CTDP1, CTDSP1, CTSS, CTSZ, CUL1, CXCR4, CYB561D1, CYBA, CYBC1, CYCS, CYP4V2, CYREN, CYTH1, CYTH2, DALRD3, DAZAP1, DCAF17, DCAF6, DCTD, DDB2, DDIT4, DDX3Y, DDX42, DDX47, DDX5, DDX6, DDX60, DDX60L, DEF8, DEGS1, DENND1B, DENND4A, DENND4B, DENND4C, DENND5A, DESI2, DGKG, DGLUCY, DHX37, DHX58, DHX9, DIABLO, DIMT1, DIPK2A, DLST, DMXL1, DNAJA1, DNAJC19, DNAJC3, DNASE2, DOCK9, DOK3, DOT1L, DRC8, DTX2, DTX3L, DUSP10, DUSP12, DUSP5, DYNLT1, E2F5, EBF1, ECD, ECPAS, EEF1A1, EEFSEC, EHD1, EIF1AY, EIF2A, EIF2AK2, EIF3D, EIF3M, EIF4A2, EIF4EBP1, EIF4ENIF1, EIF5, ELL, ELMO1, EMD, ENAH, ENOPH1, EPRS1, EPSTI1, ERLEC1, ERO1B, ERP29, ETV1, ETV3, ETV6, FAM20B, FAM220A, FAM91A1, FASN, FBXL17, FBXO11, FBXO4, FBXO45, FBXO5, FCER2, FCGR2B, FCGR2C, FCRLA, FDX1, FES, FGD2, FHIP2A, FLAD1, FMR1, FNDC11, FNDC3A, FOSB, FOXC1, FOXN2, FOXP1, FTL, FUS, FYCO1, FYTTD1, GAB1, GAB3, GABPB2, GADD45A, GALNT7, GANC, GDAP2, GDI2, GEN1, GGCT, GGPS1, GLS, GLUL, GM2A, GMNN, GMPS, GNAI3, GNB2, GOLIM4, GPATCH8, GPBP1, GPHRB, GPR18, GRAP, GRN, GRSF1, GRWD1, GSAP, GSK3B, GTF2A1, GTF2B, GTF2F1, GTF2I, GTF2IRD2B, H3-3A, H4C8, HACD2, HACD3, HACE1, HADH, HARS2, HBP1, HDGF, HELZ2, HERC1, HERC4, HERC6, HEY2, HIVEP1, HK2, HMGA1, HNRNPA1, HNRNPA2B1, HNRNPC, HNRNPD, HNRNPU, HPSE2, HROB, HS6ST1, HSP90AB1, HSPB1, HYCC1, ID2, IER5, IFIT1, IFIT2, IFIT5, IFNLR1, IFT122, IFT57, IGF2BP1, IGF2BP3, IGFBP7, IGLL1, IL10, IL23A, IL6R, IL6ST, ILF2, ILF3, INO80, INSIG1, INTS1, INTS6, INTS7, IPMK, IPO11, IQGAP2, IRF2, IRF2BP2, IRF4, IRF7, IRF9, ITGB1, ITSN2, IVNS1ABP, JMY, JOSD2, JPT1, KAZALD1, KCTD12, KDELR1, KDM2A, KDM3A, KIAA0040, KIF11, KIF20A, KLF6, KLHL12, KLHL15, KLHL18, KLHL6, KLHL7, KMO, KMT2B, KMT2E, KPNA5, KRTAP5-3, L3MBTL3, LAMA5, LAT2, LBR, LCOR, LFNG, LGALS3BP, LGR6, LINS1, LLGL1, LNPEP, LPCAT4, LPGAT1, LRCH4, LRIF1, LRIG1, LRP6, LRRK2, LSM8, LSP1, LY86, LYL1, LYSMD1, LZIC, LZTS2, MACC1, MAD2L1BP, MAGEF1, MALT1, MAN1A1, MANBAL, MAP2K2, MAP2K7, MAP3K5, MAP4K1, MAPK1, MAPK8IP3, MBD2, MBNL3, MCL1, MCM4, MCOLN2, MCU, MCUB, MDM2, MED4, MEF2D, METTL1, METTL25B, METTL26, METTL27, MGAT2, MGME1, MGP, MGST3, MIS18BP1, MKNK2, MKRN1, MLEC, MLLT11, MOB1A, MOCOS, MOV10, MPC2, MPZL1, MRFAP1, MRPL24, MRPL42, MRPS18A, MRPS24, MS4A1, MT1A, MTFMT, MTG2, MTMR1, MTX1, MX2, MYBPH, MYC, MYNN, MYO1G, N4BP2L2, NABP1, NADK, NAMPT, NASP, NAXD, NBPF10, NCEH1, NCF2, NCOA2, NCOA3, NDUFB5, NDUFS5, NEK7, NEK8, NEUROG3, NFKBIA, NIBAN1, NLRC3, NLRC5, NLRX1, NMI, NOCT, NOTCH2, NRDC, NRGN, NRROS, NSD3, NSMCE4A, NUB1, NUCKS1, NUDCD3, NUDT17, NUDT4, NUDT7, NUP153, NUP160, NUP210L, NUP42, NUP54, NVL, OAS1, OASL, OAZ1, ODF2, OGDH, OGFR, OMA1, ORAI2, OSBPL3, OTUD4, PABPC1, PADI1, PAFAH1B2, PAIP1, PANX1, PAPOLA, PAPOLB, PARP10, PARP12, PARP8, PATZ1, PAX5, PBLD, PCBP1, PCGF2, PDCD1, PDE3B, PDLIM1, PDLIM2, PDXK, PEA15, PFKFB3, PGGT1B, PGRMC2, PHACTR4, PHF11, PHF12, PHF6, PHIP, PHTF2, PIAS1, PIEZO1, PIK3AP1, PIK3CA, PILRB, PKM, PLA2G2D, PLCL2, PLD4, PLEKHA1, PLEKHA3, PM20D1, PMAIP1, PML, PNN, PNPT1, PNRC1, PNRC2, POC5, POLD4, POLH, POLI, POLR2A, PON2, POU2F1, PPAT, PPFIBP2, PPIAL4E, PPIG, PPM1E, PPM1G, PPM1K, PPP1R15B, PPP1R9B, PPP2R5A, PPP2R5C, PPP2R5E, PPP4R3A, PPP6R1, PRCC, PRCD, PRKAB2, PRKRIP1, PRNP, PRP4K, PRRC2C, PSEN1, PSMA3, PSMG4, PTCD3, PTDSS1, PTGER4, PTK2, PTPRC, PTPRZ1, PTTG1, PURA, PVRIG, PYGO2, QPCTL, QRICH1, QRSL1, R3HCC1L, R3HDM1, RAB4A, RABIF, RAC1, RAC2, RAF1, RAI1, RALY, RAP2B, RASGEF1B, RASGRP2, RASSF2, RASSF3, RB1, RBCK1, RBX1, RCOR1, RCSD1, RFC2, RFX5, RGS19, RGS2, RHEB, RHEX, RHOF, RHPN2, RIC1, RICTOR, RIGI, RIMS3, RITA1, RNASE6, RNASET2, RNF11, RNF122, RNF139, RNF213, RNF214, RNF34, RNF41, RO60, RPL12, RPL15, RPL22L1, RPL27A, RPLP0, RPS12, RPS15, RPS27, RPS6KC1, RPSA, RSL1D1, RTL6, RTP4, RUMY2, RUMY4, RWDD1, S100A11, S100A13, S1PR2, S1PR4, SAMD9, SAP30L, SBNO1, SBNO2, SCAMP1, SCAMP4, SCMH1, SDCBP, SDCCAG8, SDE2, SEC23B, SEC63, SECTM1, SELENOT, SELPLG, SERBP1, SERHL2, SERPINC1, SERTAD2, SETBP1, SF3B4, SFRP4, SFT2D2, SFT2D3, SGMS1, SH2B2, SH3GLB1, SH3TC1, SHFL, SHKBP1, SIAH2, SIN3A, SLBP, SLC16A1, SLC23A1, SLC25A1, SLC25A22, SLC25A23, SLC25A39, SLC30A1, SLC33A2, SLC35F5, SLC39A6, SLC39A8, SLC9A8, SLC9B2, SLFN11, SLX4, SMAD7, SMAGP, SMARCAL1, SMARCD2, SMDT1, SMG7, SMIM14, SMOC2, SNAPIN, SNRNP70, SNX10, SNX17, SNX2, SNX25, SNX5, SOCS1, SPATS2, SPCS3, SPEN, SPG21, SPIB, SPMIP3, SPMIP4, SPOP, SPTLC2, SPTLC3, SRP54, SRP9, SRSF4, SRXN1, SS18L2, SSR2, ST6GALNAC4, STARD9, STAT1, STAT2, STIM2, STK24, STK26, STK40, STRN3, STT3B, STX4, STX5, STX6, STX7, SUB1, SUCO, SUMF1, SUN1, SUV39H2, SYNCRIP, SYPL1, TAB1, TAF13, TAF15, TAF4, TAF4B, TAF5, TAGLN2, TAPBPL, TBC1D4, TBC1D7, TBK1, TCERG1, TCF3, TCIRG1, TCP1, TDRD7, TENT2, TENT5C, TERF2IP, TESK1, TFRC, TIFA, TIMM44, TIPARP, TLE4, TLN1, TLNRD1, TLR6, TMA16, TMCO1, TMED5, TMED7-TICAM2, TMEM106A, TMEM109, TMEM168, TMEM18, TMEM243, TMEM248, TMEM273, TMEM37, TMEM62, TMEM63A, TNFRSF17, TNFSF9, TNRC18, TOB2, TOMM20, TOMM5, TOR1AIP1, TOR3A, TP53BP2, TP53RK, TPD52L2, TRA2B, TRADD, TRAF5, TRERF1, TRIB1, TRIM25, TRIM56, TRIM59, TRIM69, TRIM8, TRIO, TRMT112, TSC22D4, TSTD1, TTC17, TTC21A, TTC9C, TTF2, TUBA1A, TXNIP, U2AF2, UBAP2, UBB, UBE2D1, UBE2J1, UBE2L6, UBE2W, UBE3B, UBR2, UBR4, UBXN4, UCHL5, UFSP1, UGP2, UHRF1, ULK4, UMAD1, UMODL1, UNKL, URB2, USF1, USP1, USP13, USP18, USP33, USP42, UTY, VANGL2, VOPP1, VPS45, VWA8, WASHC4, WBP4, WDFY2, WDFY4, WDR26, WDR54, WDR89, WHAMM, WNK1, WTAP, XRCC6, XXYLT1, YIPF1, YKT6, YWHAG, YY1, ZBP1, ZBTB18, ZBTB35, ZBTB37, ZBTB42, ZBTB5, ZBTB6, ZC3HAV1, ZCCHC3, ZCCHC8, ZCWPW2, ZFAND2B, ZFAND5, ZFP36, ZFY, ZHX1-C8orf76, ZMAT3, ZNF101, ZNF107, ZNF143, ZNF217, ZNF296, ZNF326, ZNF384, ZNF394, ZNF419, ZNF428, ZNF516, ZNF639, ZNF70, ZNF763, ZNF775, ZNF800, ZNF862, ZNRF2, ZSWIM6, ZZZ3
Column: jci-132-160767-s182.xlsx-IRF4_assciated-ABCA7
Caption: Supplemental table 3

Genes (5): ACTB, EBF1, FOXO1, IRF4, PAX5
Column: jci-132-160767-s179.pdf-8-Unnamed_0; jci-132-160767-s179.pdf-8-Unnamed_1
Caption: Supplemental data

Paper: PMC9753996 (part 2 of 2)
